Paper: PMC11346059
Source: Rummagene, which extracts columns of genes from supplementary tables. Genes are given as human symbols even where the study used another organism, and not in the table's order.

Column: 13287_2024_Article_3868.nxml-Table_1-LOI
Genes (6): C5, CD2, CD4, CD1A, CD6, C6
